Paper: PMC12517359 (part 1 of 2)
Gene lists read by software from the paper's tables and supplementary files (Rummagene). Names were converted to human gene symbols, whatever the organism studied; row order is not kept.

Column: iovs-66-13-19_s002.xlsx-Supplementary_Table_S1-Differential_gene_expression_in_vitreous_macrophages; iovs-66-13-19_s002.xlsx-Supplementary_Table_S1-Unnamed_6
Genes (495): A2M, ABCA1, ABI3, ACKR3, ACP2, ACSL1, ACTB, ACTN1, ADA2, ADAM28, ADAMDEC1, ADM, AKR1B1, ALDH1A1, ALOX5, ALOX5AP, ANPEP, AP2M1, AP3S1, APLP2, APMAP, APOC1, APOE, AQP9, ARL4C, ARL6IP5, ARLN, ARPC1B, ARRB2, ATF3, ATP1B1, ATP2B1, ATP5MF, ATP6AP2, B3GNT5, BBLN, BCAT1, BCL2A1, BHLHE41, BLOC1S1, BNIP3, BRI3, BTG2, C1QA, C1QB, C1QC, C1orf162, C1orf54, C2, C3, C5AR1, CA2, CALR, CAPZA1, CCDC50, CCDC88A, CCL18, CCL2, CCL20, CCL3, CCL4, CCL4L2, CCT5, CD14, CD163, CD4, CD59, CD68, CD69, CD74, CD81, CD83, CD84, CD86, CD9, CDKN1A, CEBPA, CEBPB, CEBPD, CFD, CHI3L1, CHMP1B, CHURC1, CKLF, CLECL1, CLIC1, CMTM3, CNIH4, COLEC12, COTL1, COX20, COX6A1, CPVL, CREBL2, CREG1, CSF1R, CSF2RA, CSF3R, CST3, CTSB, CTSC, CTSH, CTSL, CTSS, CTSZ, CXCL1, CXCL12, CXCL16, CXCL2, CXCL3, CXCL8, CXCR4, CYBB, CYFIP1, CYP27A1, CYSTM1, DBI, DDIT4, DHRS7, DNAJC8, DPYSL2, DRAM2, DST, DUSP1, EDNRB, EGR1, EGR2, EIF2AK2, EIF4A3, EIF5A, ELOB, EMB, EML4, EMP2, EMP3, ENO1, ENO2, EPB41L2, EPHX1, EPS8, ERGIC1, ERO1A, ETS2, EVI2B, EVL, F13A1, FABP5, FAM50A, FCGBP, FCGR1A, FCGR2B, FCN1, FEZ2, FGL2, FGR, FKBP1A, FKBP5, FLNA, FLOT1, FN1, FOLR2, FOSB, FPR1, FPR3, FUCA1, G0S2, GALM, GAPDH, GATM, GCA, GGTA1, GLA, GLIPR1, GLIPR2, GLUL, GM2A, GNAS, GNB1, GNB2, GNGT1, GNS, GPI, GPNMB, GPR155, GPR183, GPR34, GPX1, GPX3, GRINA, GRN, GSN, GSTO1, GTF3C6, GUSB, H3-3B, HAMP, HBEGF, HEBP2, HLA-A, HLA-DMA, HLA-DMB, HLA-DOA, HLA-DPA1, HLA-DPB1, HLA-DQA1, HLA-DQA2, HLA-DQB1, HLA-DRA, HLA-DRB1, HLA-DRB5, HMGB1, HMGB2, HMGN1, HMGN3, HMOX1, HNRNPA1, HNRNPA3, HNRNPDL, HPGDS, HSBP1, HSPA1A, HSPA5, HSPE1, HTRA4, ICAM1, ID2, IER2, IER3, IFI16, IFI6, IFIT3, IFITM2, IFITM3, IFNGR1, IFNGR2, IGF1, IGSF6, IL18, IL1B, IL1R2, IL1RN, IL2RG, IL4I1, ISG15, ITGB2, ITGB5, ITM2B, ITSN1, JUNB, KCNMA1, KIAA0930, LCP1, LDHA, LGALS1, LGALS3, LGMN, LILRA2, LILRB3, LILRB4, LIPA, LPAR6, LPCAT2, LRG1, LTC4S, LY6E, LY86, LYVE1, LYZ, MACROH2A1, MAP2K1, MARCKS, MARCO, MCEMP1, MCUB, ME2, MEF2C, MFSD1, MGLL, MGST3, MIF, MITF, MMP9, MNDA, MPC2, MRC1, MS4A6A, MS4A7, MSR1, MT-CO3, MT-CYB, MT-ND3, MT-ND5, MT1E, MT1X, MT2A, MX2, MXD1, MYD88, NAGK, NAMPT, NAP1L1, NCF2, NCOA4, NDUFA11, NDUFA13, NDUFB3, NDUFB8, NDUFC2, NFE2L2, NFKBIA, NIPSNAP2, NKG7, NME1, NOP10, NR4A1, NR4A2, NRP1, NUPR1, OAS2, OTUD1, PAPOLA, PCBP1, PCOLCE2, PDCD5, PDE6G, PDIA4, PEBP1, PFN1, PGK1, PHC2, PILRA, PKIB, PKM, PLA2G15, PLA2G7, PLAU, PLAUR, PLD3, PLD4, PLEK, PLIN2, PLP2, PLSCR1, PLTP, PMP22, POR, POU2F2, PPDPF, PPIB, PRCP, PRDX1, PRXL2A, PSAP, PSMA2, PSMB3, PSME1, PTGER4, PTMA, RAB13, RAB32, RAB5C, RABAC1, RAC1, RARRES1, RASSF4, RCBTB2, RCVRN, RESF1, RGCC, RGS1, RGS10, RGS2, RHO, RHOA, RNASE1, RNASE2, RNF141, RNF149, RNF213, ROM1, ROMO1, RPL23, RPL26, RPL29, RPL34, RPL39, RPL41, RPN1, RPS10, RPS12, RPS18, RPS26, RPS27L, RPS3A, RPS7, RSL1D1, S100A10, S100A11, S100A4, S100A6, S100A8, S100A9, SAP30, SAT1, SCD, SCIN, SCPEP1, SDC2, SDC3, SDF2L1, SDS, SEC61G, SELENOP, SERPINA1, SERPINE1, SERPINF1, SERPING1, SF3B6, SGK1, SH3BGRL3, SH3GLB1, SHISA5, SIGLEC10, SIRPB1, SLA, SLC11A1, SLC25A37, SLC40A1, SLCO2B1, SMAP2, SMPDL3A, SNRPG, SNX10, SNX6, SPARC, SPP1, SRSF9, SSU72, ST6GAL1, STAT3, STK17B, STXBP2, SYNGR2, TAGLN2, TCF4, THBD, THBS1, TIMM10, TIMP1, TIMP2, TLR2, TLR7, TMA7, TMEM120A, TMEM167A, TMEM176A, TMEM176B, TMEM258, TMEM37, TMIGD3, TNFAIP2, TNFAIP3, TNFRSF1B, TNFSF13B, TPI1, TPT1, TRAPPC1, TREM1, TREM2, TRIM22, TSC22D1, TSC22D3, TSPAN13, TSPAN4, TTR, TUBA1A, TUBA1B, TUT7, TXNIP, TXNRD1, TYMP, UGCG, UPP1, UQCR11, USP15, VAMP5, VCAN, VMO1, VSIG4, VSIR, WAS, WDR26, ZFP36L1, ZFP36L2, ZNF331

Column: iovs-66-13-19_s002.xlsx-Supplementary_Table_S1-Unnamed_8
Genes (15): ABCA1, APOE, C1QA, C1QB, C1QC, CCL18, CTSZ, CYP27A1, FOLR2, FUCA1, GPNMB, LGMN, LIPA, PSAP, TREM2

Column: iovs-66-13-19_s003.xlsx-Supplementary_Table_S2-Differential_gene_expression_in_ERM_macrophages; iovs-66-13-19_s003.xlsx-Supplementary_Table_S2-Unnamed_6
Genes (666): A2M, ABRACL, ACIN1, ACOT13, ACP2, ACP5, ACSL1, ACTG1, ADAM28, ADAP2, ADGRE5, ADM, AGTRAP, AHNAK, AIF1, AKR1A1, AKR1B1, ALAS1, ALDH1A1, ALOX5AP, ANAPC16, ANKRD10, ANKRD12, ANKRD36B, ANXA1, ANXA2, ANXA5, AOAH, AP2S1, APBB1IP, APOE, ARGLU1, ARHGAP15, ARHGAP22, ARHGAP24, ARID5B, ARL5A, ARLN, ARPC5, ATF3, ATF5, ATM, ATOX1, ATP1B3, ATP5F1D, ATP5MG, ATP5MJ, ATP5PD, ATP6V1D, ATP6V1F, ATRX, ATXN2L, AURKAIP1, AVPI1, B2M, B3GNT5, BCL2A1, BCLAF1, BEST1, BEX4, BID, BIN1, BIN2, BLNK, BLVRA, BLVRB, BRD2, BRI3, BTG1, BTG2, C12orf57, C19orf53, C1QA, C1QB, C1orf54, C2, C3, C3AR1, CALHM6, CALM1, CALM3, CAPG, CARD16, CATIP, CBR1, CCDC50, CCL13, CCL2, CCL20, CCL3, CCL3L1, CCL4L2, CCL5, CCL8, CCND1, CCNL1, CCR5, CCRL2, CD163, CD300A, CD302, CD40, CD44, CD48, CD52, CD53, CD55, CD63, CD69, CD74, CD9, CDKN1A, CDKN1B, CEBPA, CEBPB, CEBPD, CFL1, CH25H, CHCHD10, CHD9, CHI3L1, CHMP1B, CIRBP, CITED2, CKB, CKLF, CLEC4E, CLEC5A, CLEC7A, CLIC1, CLIC4, CLTA, CMTM3, CNIH4, CNPY3, COA6, COLEC12, COMMD6, CORO1A, CORO1C, COTL1, COX17, COX4I1, COX5A, COX6B1, COX7B, COXFA4L3, CPM, CREG1, CSF1R, CSF2RA, CSF3R, CST3, CSTB, CTSA, CTSB, CTSC, CTSD, CTSL, CTSS, CTSZ, CX3CR1, CXCL10, CXCL12, CXCL2, CXCL3, CXCL8, CXCL9, CXCR4, CYB5A, CYP27A1, CYRIB, CYSTM1, CYTH4, CYTIP, CYTL1, DAB2, DBI, DDX17, DDX3X, DDX5, DECR1, DEGS1, DHRS7, DNAJA1, DNAJB1, DNPH1, DOCK4, DOK2, DRAM1, DRAM2, DSE, DST, DUSP1, DYNLL1, ECM1, EEF1A1, EGR1, EGR2, EIF3E, EIF4A2, EIF4EBP1, EIF4G3, ELOB, EMILIN2, EMP3, ENO1, ENO2, EPB41L2, EPC1, EPSTI1, ERCC1, EVI2A, EZR, FABP5, FBP1, FCER1G, FCGBP, FCGR1A, FCGR2A, FCGR2B, FGL2, FGR, FKBP5, FLNA, FN1, FOLR2, FOS, FPR1, FTH1, FTL, FUOM, FUS, FYB1, G0S2, GADD45B, GATM, GBP1, GBP2, GBP5, GCC2, GCHFR, GGTA1, GLIPR1, GLIPR2, GLRX, GM2A, GNAI2, GNAS, GNB2, GNG5, GPNMB, GPR183, GPR34, GPX1, GPX3, GPX4, GRN, GSTO1, GTF3C6, H1-0, H1-2, H1-4, H2BC21, H3-3A, H3-3B, H4C3, HBA2, HBB, HERPUD1, HIGD2A, HLA-DMA, HLA-DMB, HLA-DPA1, HLA-DPB1, HLA-DQA2, HLA-DRA, HLA-DRB1, HLA-DRB5, HMGB1, HMGB2, HMGN1, HMOX1, HNMT, HNRNPA1, HNRNPA2B1, HNRNPA3, HNRNPD, HNRNPDL, HNRNPH1, HNRNPH3, HPGDS, HSD17B11, HSPB1, HTRA1, HTRA4, ICAM1, ID2, IDH1, IER2, IER3, IFI16, IFI27, IFI27L2, IFI6, IFIT3, IFITM3, IFNGR1, IFNGR2, IGFBP7, IL10RA, IL13RA1, IL16, IL1B, IL2RG, IL4I1, IL6ST, IQGAP1, IRF1, IRF8, IRS2, ISG15, ITGB2, ITM2B, ITM2C, ITPR2, ITSN2, JAML, JOSD2, JUN, JUNB, JUND, KCNMA1, KCTD12, KIF5B, KLF2, KLF3, KLF4, KMT2C, KMT2E, KTN1, KYNU, LAIR1, LAMTOR2, LAMTOR5, LAP3, LAPTM4A, LARP7, LAT2, LCP1, LDHB, LGALS1, LGALS3, LGALS3BP, LILRB2, LIPA, LMNA, LPAR5, LPAR6, LPCAT2, LSP1, LTA4H, LTAP1, LTC4S, LUC7L3, LY6E, LY86, LYZ, MACF1, MAF, MAFB, MARCKS, MARCO, MBD4, MCL1, MDK, MED13L, MEF2A, MEF2C, MERTK, METTL9, MGAT4A, MGST3, MPC2, MPP1, MRC1, MS4A4A, MS4A7, MT-ATP8, MT-CO2, MT-ND3, MT-ND6, MT1E, MT1F, MT1G, MT1H, MT1X, MT2A, MYL12A, MYL6, N4BP2L2, NDUFA6, NDUFB2, NDUFB9, NFKBIA, NICOL1, NINJ1, NIPBL, NOP10, NPL, NR1H3, NR3C1, NR4A1, NR4A2, NUCB1, NUCKS1, NUDT3, NUPR1, OAS1, OAZ1, OGFRL1, OLR1, OTUD1, OTULINL, P2RY12, P2RY13, PABPC1, PARK7, PBDC1, PCBP2, PCP2, PDCD5, PDE4B, PFKFB3, PFN1, PGD, PHF3, PHPT1, PKM, PLA2G7, PLAAT4, PLAU, PLCB2, PLD3, PLD4, PLEK, PLEKHO1, PLIN2, PLP2, PLTP, PLXDC2, PMAIP1, PMP22, PNISR, PNN, PNRC1, POMP, POU2F2, PPP1R15A, PRDX1, PRDX2, PREX1, PRNP, PRP4K, PRPF38B, PRRC2C, PSAP, PSMA3, PSMA4, PSMA7, PSMB3, PSMB6, PSMB8, PSMB9, PSMD8, PSME1, PSME2, PTGER4, PTGS2, PTP4A1, PTTG1IP, QKI, RAB13, RAB32, RAB8B, RAC1, RAD21, RALA, RASSF4, RB1, RBM25, RBMX, RCAN1, REEP4, RGS1, RGS10, RGS16, RGS2, RHOB, RIPK2, RNASE1, RNASET2, RNF130, RNF149, RNF181, RNF44, RNH1, RNPC3, RPL23, RPL23A, RPL24, RPL26, RPL3, RPL30, RPL36AL, RPL37, RPL37A, RPL38, RPL39, RPL41, RPL5, RPL9, RPS15A, RPS23, RPS25, RPS27, RPS29, RRAS, RSRP1, RTN4, RUNX1, S100A10, S100A11, S100A4, S100A6, S100A8, S100A9, S100B, SAMSN1, SARAF, SAT1, SCAMP2, SCPEP1, SDCBP, SEC61B, SELENOP, SELENOS, SELPLG, SERF2, SERPINA1, SERPINF1, SERPING1, SF3B1, SFPQ, SGK1, SH3BGRL3, SH3KBP1, SKIL, SLAMF7, SLAMF8, SLC25A37, SLC2A6, SLC31A2, SLC38A2, SLC39A8, SLC4A7, SLCO2B1, SLTM, SNRPC, SNX10, SNX6, SOD2, SORL1, SPARC, SPI1, SPP1, SQSTM1, SRGN, SRI, SRP14, SRRM2, SRSF11, SRSF2, SRSF5, SRSF7, SRSF9, SSR1, ST6GAL1, STAB1, STAT1, STING1, STMN1, SUSD3, SVBP, TAF7, TAGAP, TAGLN2, TALDO1, TAPBP, TBXAS1, TCN2, TGFBR1, TIMD4, TIMM8B, TIMP1, TLN1, TLR2, TLR7, TM6SF1, TMA7, TMEM123, TMEM50A, TMOD3, TMPO, TMSB10, TMT1A, TNF, TNFAIP3, TNFAIP8, TNFSF13B, TPM3, TPR, TPT1, TRA2B, TRIB1, TSC22D1, TSC22D3, TSPAN4, TSPO, TTC3, TTR, TUBA1A, TXN, TXNDC17, TYMP, TYROBP, U2SURP, UBC, UBE2L6, UBL3, UGP2, UPP1, VAMP2, VAMP5, VAMP8, VAT1, VIM, VMP1, VPS29, VSIG4, VSIR, WARS1, WASHC4, WSB1, XAF1, YPEL3, YTHDC1, YWHAB, YWHAH, ZC3H13, ZFAND5, ZFHX3, ZFP36, ZFP36L1, ZFP36L2, ZRANB2

Column: iovs-66-13-19_s003.xlsx-Supplementary_Table_S2-Unnamed_8
Genes (11): APOE, C1QA, C1QB, CTSZ, CYP27A1, FOLR2, GPNMB, LIPA, MERTK, PSAP, STAB1

Column: iovs-66-13-19_s006.xlsx-Supplementary_Table_S5-Unnamed_0
Genes (448): ABCA1, ABRACL, ACP5, ACTG1, ADAMDEC1, ADAR, ADM, AIF1, ALDH1A1, ALOX5AP, ANKRD36B, ANXA2, AP2S1, APBB1IP, APLP2, APOBEC3G, APOC1, APOE, APOL6, ARHGAP24, ASAH1, ATF3, ATOX1, ATP6V1F, AXL, B3GNT5, BAZ1A, BCL2A1, BEX3, BHLHE41, BIN1, BLNK, BLVRB, BRI3, BST2, BTG2, C1QB, C1orf162, C3, C3AR1, CALHM6, CALM3, CAPG, CARD16, CASP1, CASP4, CAST, CBR1, CCL18, CCL2, CCL21, CCL3, CCL3L1, CCL4, CCL4L2, CCL8, CCND1, CCNL1, CD163, CD302, CD36, CD37, CD44, CD52, CD63, CD68, CD69, CD74, CD83, CD93, CDKN1A, CEBPD, CH25H, CHI3L1, CIMAP1B, CLEC10A, CLEC7A, CMPK2, CMTM3, CNP, COLEC12, COXFA4L3, CR1, CREG1, CSF1R, CSF2RA, CSRNP1, CST3, CSTB, CTSA, CTSB, CTSC, CTSD, CTSL, CTSS, CTSZ, CX3CR1, CXCL10, CXCL2, CXCL3, CXXC5, CYBB, CYP27A1, CYSTM1, CYTL1, DDX5, DDX60L, DHRS3, DHRS7, DNAJA1, DPYSL2, DRAP1, DSE, DUSP1, DYNLT1, EBI3, EGR1, EGR2, EIF2AK2, ELF1, EMB, EMP3, ENG, ENO1, EPB41L2, EPSTI1, F13A1, FABP5, FAM20C, FBP1, FCGBP, FCGR1A, FCGR2A, FCGR3A, FCGRT, FGL2, FLNA, FLOT1, FN1, FOLR2, FOS, FOSB, FPR1, FSCN1, FTL, FUCA1, FYB1, G0S2, GADD45B, GAL3ST4, GALM, GAPDH, GAPT, GAS6, GBP1, GBP4, GBP5, GGTA1, GIMAP4, GLA, GLMP, GLUL, GM2A, GNB4, GNS, GOLGA4, GPNMB, GPR183, GPR34, GRN, GSDMD, GSTO1, GUSB, H1-0, H1-2, H1-4, H3-3B, H4C3, HAMP, HERC5, HERPUD1, HEXA, HEXB, HLA-DMA, HLA-DMB, HLA-DPA1, HLA-DPB1, HLA-DQA1, HLA-DQA2, HLA-DQB1, HLA-DRA, HLA-DRB1, HLA-DRB5, HLA-E, HMOX1, HPGDS, HTRA1, HTRA4, ID2, ID3, IDH1, IER2, IER3, IFI16, IFI35, IFI44, IFI44L, IFI6, IFIH1, IFIT1, IFIT2, IFIT3, IFITM1, IFITM2, IFITM3, IL18BP, IL1B, IL1RN, IL2RG, IL4I1, IL6ST, IRF7, ISG15, ISG20, ITM2B, ITM2C, ITSN2, JUN, JUNB, KLF2, KLF4, KLF6, LAMP1, LAP3, LAT2, LCP1, LGALS1, LGALS3, LGALS3BP, LGALS9, LGMN, LILRB1, LIPA, LMO2, LPAR5, LPAR6, LPCAT2, LPL, LRPAP1, LSP1, LST1, LTC4S, LY6E, LY86, LYN, LYZ, MAP3K8, MARCKS, MEF2A, MEF2C, MGAT1, MGAT4A, MGLL, MGST3, MITF, MMP19, MMP7, MMP9, MNDA, MPP1, MRC1, MS4A4A, MS4A6A, MS4A7, MT2A, MX1, MX2, NAMPT, NEXN, NFKBIZ, NIBAN1, NMI, NOP10, NPL, NR1H3, NR4A1, NR4A2, NRP1, NT5C3A, NUB1, NUPR1, OAS1, OAS2, OAS3, OASL, OGFRL1, OLR1, OTUD1, OTULINL, P2RY13, P4HB, PARP14, PARP9, PGD, PHF11, PIK3AP1, PKM, PLA2G7, PLAAT3, PLAAT4, PLAU, PLBD2, PLD3, PLD4, PLIN2, PLSCR1, PLXDC2, PMP22, PNPT1, PNRC1, POLR3G, POU2F2, PPDPF, PPM1K, PRDX1, PSAP, PSMA4, PSMB8, PSMB9, PSME2, PTGER4, PTGS2, RAB42, RABGAP1L, RALA, RARRES1, RASGEF1B, RASSF4, RB1, RBCK1, RGCC, RGS1, RGS10, RGS11, RGS16, RGS2, RHOB, RIGI, RNF114, RNF213, RSAD2, RTCB, RUNX1, S100A10, S100A6, S100A8, S100A9, SAMD9, SAMD9L, SAT1, SCARB2, SCD, SCIN, SCPEP1, SDC3, SDCBP, SDS, SECTM1, SELENOP, SELL, SELPLG, SERPINA1, SERPINA11, SERPINF1, SERPING1, SGK1, SH3BGRL3, SH3KBP1, SHFL, SIGLEC7, SKIL, SLC31A2, SLC39A8, SLC40A1, SLC4A7, SLFN5, SMCHD1, SMPDL3A, SMS, SNX6, SORL1, SP100, SP110, SPARC, SPATS2L, SPP1, SPTLC2, SQSTM1, SRSF7, SSB, ST6GAL1, STAP1, STAT1, STAT2, STING1, STX11, SUSD3, SYNGR2, TAGAP, TAGLN2, TALDO1, TAP1, TAP2, TCF4, TCN2, TDP2, TGFBI, TGFBR1, TIMP1, TLR7, TM6SF1, TMEM176B, TNFSF10, TNFSF13B, TPP1, TRIM22, TSC22D1, TSPAN13, TSPAN4, TUBA1A, TUBA1C, TXN, TXNDC17, TXNRD1, TYMP, UBE2L6, UCP2, UNC93B1, VAMP5, VCAN, VIM, VSIR, WARS1, XAF1, YWHAH, ZFHX3, ZFP36, ZFP36L1

Column: iovs-66-13-19_s006.xlsx-Supplementary_Table_S5-gene
Genes (444): ABCA1, ABRACL, ACP5, ACTG1, ADAMDEC1, ADAR, ADM, AIF1, ALDH1A1, ALOX5AP, ANKRD36B, ANXA2, AP2S1, APBB1IP, APLP2, APOBEC3G, APOC1, APOE, APOL6, ARHGAP24, ASAH1, ATF3, ATOX1, ATP6V1F, AXL, B3GNT5, BAZ1A, BCL2A1, BEX3, BHLHE41, BIN1, BLNK, BLVRB, BRI3, BST2, BTG2, C1QB, C1orf162, C3, C3AR1, CALHM6, CALM3, CAPG, CARD16, CASP1, CASP4, CAST, CBR1, CCL18, CCL2, CCL3, CCL3L1, CCL4, CCL4L2, CCL8, CCND1, CCNL1, CD163, CD302, CD36, CD37, CD44, CD52, CD63, CD68, CD69, CD74, CD83, CD93, CDKN1A, CEBPD, CH25H, CHI3L1, CIMAP1B, CLEC10A, CLEC7A, CMPK2, CMTM3, CNP, COLEC12, COXFA4L3, CR1, CREG1, CSF1R, CSF2RA, CSRNP1, CST3, CSTB, CTSA, CTSB, CTSC, CTSD, CTSL, CTSS, CTSZ, CX3CR1, CXCL10, CXCL2, CXCL3, CXXC5, CYBB, CYP27A1, CYSTM1, CYTL1, DDX5, DDX60L, DHRS3, DHRS7, DNAJA1, DPYSL2, DRAP1, DSE, DUSP1, DYNLT1, EBI3, EGR1, EGR2, EIF2AK2, ELF1, EMB, EMP3, ENG, ENO1, EPB41L2, EPSTI1, F13A1, FABP5, FAM20C, FBP1, FCGBP, FCGR1A, FCGR2A, FCGR3A, FCGRT, FGL2, FLNA, FLOT1, FN1, FOLR2, FOS, FOSB, FPR1, FSCN1, FTL, FUCA1, FYB1, G0S2, GADD45B, GAL3ST4, GALM, GAPDH, GAPT, GAS6, GBP1, GBP4, GBP5, GGTA1, GIMAP4, GLA, GLMP, GLUL, GM2A, GNB4, GNS, GOLGA4, GPNMB, GPR183, GPR34, GRN, GSDMD, GSTO1, GUSB, H1-0, H1-2, H1-4, H3-3B, H4C3, HAMP, HERC5, HERPUD1, HEXA, HEXB, HLA-DMA, HLA-DMB, HLA-DPA1, HLA-DPB1, HLA-DQA1, HLA-DQA2, HLA-DQB1, HLA-DRA, HLA-DRB1, HLA-DRB5, HLA-E, HMOX1, HPGDS, HTRA1, HTRA4, ID2, ID3, IDH1, IER2, IER3, IFI16, IFI35, IFI44, IFI44L, IFI6, IFIH1, IFIT1, IFIT2, IFIT3, IFITM1, IFITM2, IFITM3, IL18BP, IL1B, IL1RN, IL2RG, IL4I1, IL6ST, IRF7, ISG15, ISG20, ITM2B, ITM2C, ITSN2, JUN, JUNB, KLF2, KLF4, KLF6, LAMP1, LAP3, LAT2, LCP1, LGALS1, LGALS3, LGALS3BP, LGALS9, LGMN, LILRB1, LIPA, LMO2, LPAR5, LPAR6, LPCAT2, LPL, LRPAP1, LSP1, LST1, LTC4S, LY6E, LY86, LYN, LYZ, MAP3K8, MARCKS, MEF2A, MEF2C, MGAT1, MGAT4A, MGLL, MGST3, MITF, MMP19, MMP7, MMP9, MNDA, MPP1, MRC1, MS4A4A, MS4A6A, MS4A7, MT2A, MX1, MX2, NAMPT, NEXN, NFKBIZ, NIBAN1, NMI, NOP10, NPL, NR1H3, NR4A1, NR4A2, NRP1, NT5C3A, NUB1, NUPR1, OAS1, OAS2, OAS3, OASL, OGFRL1, OLR1, OTUD1, OTULINL, P2RY13, P4HB, PARP14, PARP9, PGD, PHF11, PIK3AP1, PKM, PLA2G7, PLAAT3, PLAAT4, PLAU, PLBD2, PLD3, PLD4, PLIN2, PLSCR1, PLXDC2, PMP22, PNPT1, PNRC1, POU2F2, PPDPF, PPM1K, PRDX1, PSAP, PSMA4, PSMB8, PSMB9, PSME2, PTGER4, PTGS2, RAB42, RABGAP1L, RALA, RARRES1, RASGEF1B, RASSF4, RB1, RBCK1, RGCC, RGS1, RGS10, RGS16, RGS2, RHOB, RIGI, RNF114, RNF213, RSAD2, RTCB, RUNX1, S100A10, S100A6, S100A8, S100A9, SAMD9, SAMD9L, SAT1, SCARB2, SCD, SCIN, SCPEP1, SDC3, SDCBP, SDS, SECTM1, SELENOP, SELL, SELPLG, SERPINA1, SERPINF1, SERPING1, SGK1, SH3BGRL3, SH3KBP1, SHFL, SIGLEC7, SKIL, SLC31A2, SLC39A8, SLC40A1, SLC4A7, SLFN5, SMCHD1, SMPDL3A, SMS, SNX6, SORL1, SP100, SP110, SPARC, SPATS2L, SPP1, SPTLC2, SQSTM1, SRSF7, SSB, ST6GAL1, STAP1, STAT1, STAT2, STING1, STX11, SUSD3, SYNGR2, TAGAP, TAGLN2, TALDO1, TAP1, TAP2, TCF4, TCN2, TDP2, TGFBI, TGFBR1, TIMP1, TLR7, TM6SF1, TMEM176B, TNFSF10, TNFSF13B, TPP1, TRIM22, TSC22D1, TSPAN13, TSPAN4, TUBA1A, TUBA1C, TXN, TXNDC17, TXNRD1, TYMP, UBE2L6, UCP2, UNC93B1, VAMP5, VCAN, VIM, VSIR, WARS1, XAF1, YWHAH, ZFHX3, ZFP36, ZFP36L1
